Paper: PMC7527774
Gene lists read by software from the paper's tables and supplementary files (Rummagene). Names were converted to human gene symbols, whatever the organism studied; row order is not kept.

Column: fonc-10-01466.nxml--Biomarker
Caption: a full-text review (32–72). The search flowchart is shown in Figure 1. And Supplementary **Table 1**  Characteristics of the 63 associations in the included 41 systematic reviews and meta-analysesAEG-1B7-H4BaxBcl-2EGFRP16P53VEGFCARCD133CD44CXCL12CXCR4CXCR7COX-2DTCs/CTCsDLL4Notch3E-cadherinKi-67pAktP21P27SurvivinTPTSFGFR2FoxM1GLUT1HDAC1hENT1HER2HIF-1αHIF-2αHK2HMGB1LDHLMRLncRNA loc285194LncRNA UCA1L1CAMMiRNA-203NLRPD-L1Plasma fibrinogenPLRPKM2Podoplanin+fbroblastRKIPRRM1Smad4SPARCSTAT3ZEB1
Genes (30): EGFR, SLC29A1, SPARC, SLC2A1, CXCR4, ZEB1, ACKR3, CXCL12, CDKN2A, MTDH, HK2, HDAC1, VEGFA, PTGS2, CD274, RRM1, PROM1, PEBP1, HMGB1, IFI27, STAT3, TP53, FGFR2, VTCN1, L1CAM, CD44, PKM, BCL2, DLL4, ERBB2
